Paper: PMC11215722
Source: Rummagene, which extracts columns of genes from supplementary tables. Genes are given as human symbols even where the study used another organism, and not in the table's order.

Column: jm4c00838_si_001.pdf-0-TARGET_B
Genes (12): HDAC6 IDO1 PTGS2 ALK CNR1 LTA4H MAOB STS CYP11B1 FAAH JAK2 NAMPT

Column: jm4c00838_si_001.pdf-2-r5HT-1a
Genes (13): MDM2 NLRP3 ACE STS BTK ERBB2 DIO2 HRH3 KDR NR1H4 FGFR1 FAAH HDAC1

Column: jm4c00838_si_001.pdf-4-ALK
Genes (12): LDHA ALK LTA4H TAF1 KDR ERBB2 AKT1 INSR PTGS2 HDAC1 BRD4 HDAC6

Column: jm4c00838_si_001.pdf-5-mTOR
Genes (12): NAMPT MKNK2 FGFR1 ERBB2 BTK CYP19A1 MAOB DDR2 HRH3 CA9 P2RY2 PLK1

Column: jm4c00838_si_001.pdf-6-ALK
Genes (9): NTRK1 EGFR FAAH CYP51A1 SLC6A4 KDR ALK IDO1 RET

Column: jm4c00838_si_003.csv--TARGET_B; jm4c00838_si_004.csv--Target_B
Genes (47): NR1H4 NAMPT NLRP3 GPBAR1 MAOB HRH3 JAK2 P2RY2 CYP19A1 MERTK CYP11B1 KDR DDR2 LTA4H HDAC1 INSR CA2 EEF2K PLK1 LDHA AKT1 ALK MDM2 ERBB2 CNR1 TRIM24 STS PSMB5 ACHE MKNK2 TAF1 HDAC6 IDO1 FGFR1 ACE RET CA9 SLC6A4 BTK PPARG EGFR CSF1R FAAH MGLL BRD4 PTGS2 DIO2
